Paper: PMC4746574
Gene lists read by software from the paper's tables and supplementary files (Rummagene). Names were converted to human gene symbols, whatever the organism studied; row order is not kept.

Column: srep20036.nxml--UpstreamRegulator
Caption: this analysis identified several transcriptional regulators that were predicted to be activated or inhibited (**Table 3**)  Upstream regulators predicted for the hepatic transcriptome changes in the rats fed soy or meat protein diets compared to rats fed caseinSoy vs.newline/>CaseinNFE2L2NUPR1ATF4SPDEFEIF4EPTTG1PPARGRXRACTNNB1MLXIPLCCND1FOXM1TRIB3ERBB2Srebf1Rictor
Genes (14): ATF4, CCND1, CTNNB1, EIF4E, ERBB2, FOXM1, MLXIPL, NFE2L2, NUPR1, PPARG, PTTG1, RXRA, SPDEF, TRIB3
